Paper: PMC7835857
Gene lists read by software from the paper's tables and supplementary files (Rummagene). Names were converted to human gene symbols, whatever the organism studied; row order is not kept.

Column: ijms-22-00979.nxml--Marker
Caption: a major impact on the results of EVs proteomics analysis. Besides, the comparisons in **Table 2**  Antibodies and dilutions used for Western Blotting experimentsCD9CD81TSG101ALIXFLOT1ANXA1ANXA2HSP70HLA-AAPOA1
Genes (10): ANXA1, ANXA2, APOA1, CD81, CD9, FLOT1, HLA-A, HSPA1A, PDCD6IP, TSG101
